Paper: PMC7510131
Gene lists read by software from the paper's tables and supplementary files (Rummagene). Names were converted to human gene symbols, whatever the organism studied; row order is not kept.

Column: 12885_2020_7412_MOESM1_ESM.docx-1-Genes
Caption: cutoff values of all the variables determined by Youden indexes are shown in Table S**1**  Additional file 1: Table S1. Best cutoffs of all variables. Table S2. Genes involved in pathways enrichment analysis. Table S3. Information for pathway enrichment. Figure S1. Supplementary figures. A) positive staining of PD1; B) negative staining of PD1; C) positive staining of CD8; D) negative staining of CD8; E) the genomic alterations of young LUAD patients; F) ROC of CD28; G) ROC of PD-L1; H) ROC of CD3; I) ROC of PD-L1 + CD28; J) ROC of CD2/CD8;K) the comparison of CD28 expression between non-LUAD and LUAD patients. Figure S2. Survival analysis and nomogram for overall survival (OS) based on TCGA for LUAD. A) Kaplan-Meier plot of CD28; B) Kaplan-Meier plot of CD3; C) Kaplan-Meier plot of PD1; D) Kaplan-Meier plot of PD-L1; E) Nomogram for predicting OS in TCGA; F) Calibration curve for the OS nomogram (1-year OS); G) Calibration curve for the OS nomogram (3-year OS); H) Calibration curve for the OS nomogram (5-year OS). Figure S3. Survival analysis and nomogram for overall survival (OS) based on TCGA for lung cancer. A) Kaplan-Meier plot of CD28; B) Kaplan-Meier plot of PD-L1; C) Kaplan-Meier plot of PD1; D) Kaplan-Meier plot of CD3; E) Nomogram for predicting OS in TCGA; F) Calibration curve for the OS nomogram (1-year OS); G) Calibration curve for the OS nomogram (3-year OS); H) Calibration curve for the OS nomogram (5-year OS)
Genes (24): ARHGAP30, ARHGEF6, BTLA, CCR4, CCR8, CD4, CD53, DOCK2, EVI2B, ICOS, IKZF1, IL10RA, IL16, IRF8, ITK, NCKAP1L, P2RY10, PIK3CG, PTPRC, SASH3, TAGAP, TESPA1, TRAT1, WIPF1
